Paper: PMC5491693
Source: Rummagene, which extracts columns of genes from supplementary tables. Genes are given as human symbols even where the study used another organism, and not in the table's order.

Column: v1.xml-Table_1-Nearest_Gene_s
Genes (18): ACBD4, ADCK5, ARHGEF10L, ASB3, CPEB1, CYLC1, DPYSL3, FOXP2, MEIS1, PAX8, PCDH15, ROBO1, TENT5A, TGFBI, TMEM132B, TMEM132E, TMEM144, WDR27

Column: v1.xml-Table_2-Nearest_Gene
Genes (6): AK5, HCRTR2, MEIS1, PATJ, PAX8, RGS16
